Paper: PMC5377456
Gene lists read by software from the paper's tables and supplementary files (Rummagene). Names were converted to human gene symbols, whatever the organism studied; row order is not kept.

Column: srep45861.nxml--Protein_name
Caption: down-regulated with a magnitude of fold change ranging from −6.87 to 5.43 (Fig. 2, **Table 1**)  Differentially expressed proteins in HepG2 cells after riboflavin deficiencyAOFBDLDNQO1NDUFS1AK1C2AIFM1Q59ED7SDHATRXR1AK1C3cDNA FLJ56425DERP12MCADPLOD2SRXN1PLCANDUFV2ERO1ADDX11SEC63GSH0FTH1RP1IFITM2DMDCTNA2TRI16SQSTM1U45H31STRBPRPS29PZPIGF2RSMD1F262AP3M1
Genes (23): AIFM1 AP3M1 DDX11 DLD DMD ERO1A FTH1 IFITM2 IGF2R NDUFS1 NDUFV2 NQO1 PLOD2 PZP RP1 RPS29 SDHA SEC63 SNRPD1 SQSTM1 SRXN1 STRBP TXNRD1
